Source: Rummagene, which extracts columns of genes from supplementary tables. Genes are given as human symbols even where the study used another organism, and not in the table's order.

Genes (47): ADORA1, AP2A2, ARPP19, BDNF, BHLHE40, BIN1, CACNG7, CAMK2A, CDK5R1, CTNNB1, DLG3, DRD1, EPB41L1, FMR1, GABRA1, GABRA2, GABRB3, GABRG1, GABRG2, GNAI1, GRIA1, GRIA2, GRIA3, GRIA4, GRIK2, GRIK5, GRIN2C, GRM2, HAP1, HTT, ITPR1, MECP2, MEF2C, NEFH, NEFM, NEUROD1, NFE2L2, NFKB1, NSF, NTRK2, PAK1, PICK1, PPP1R1B, SLC17A7, SLC1A3, SLC1A6, SPTBN2
Column: v1.xml-Table_2-Symbol

Paper: PMC4370186
